Paper: PMC4777600
Gene lists read by software from the paper's tables and supplementary files (Rummagene). Names were converted to human gene symbols, whatever the organism studied; row order is not kept.

Column: ijo-48-04-1341.nxml--Gene
Caption: USA according to the manufacturer's instructions. Sequences of all primers used are listed in **Table I**  Primer sequences used for quantitative real-time RT-PCRGAPDHBaxBcl-2Cyclin D1EGFRVEGFMMP-9MMP-2TIMP-2E-cadherinKi-67
Genes (6): BCL2 VEGFA GAPDH MMP9 MMP2 EGFR
